Paper: PMC10199949
Gene lists read by software from the paper's tables and supplementary files (Rummagene). Names were converted to human gene symbols, whatever the organism studied; row order is not kept.

Column: 41467_2023_38552_MOESM8_ESM.xlsx-Supplementary_Figure_11-Relative_mRNA_expression_DMSO_Figure_S11b
Genes (6): BAK1, BCL2, BBC3, BAX, MCL1, BCL2L11
